Gene lists read by software from the paper's tables and supplementary files (Rummagene). Names were converted to human gene symbols, whatever the organism studied; row order is not kept.

Genes (10): CXCR4 IL2 IL4 JUN MAPK8 PTGS2 STAT1 STAT3 TP53 VEGFA
Column: fphar-14-1302059.nxml-TABLE_4-gene; Table3.DOCX-0-基因

Genes (164): AAMP ABCB6 ACKR1 ADH1B ALCAM BANK1 BCAP29 BCL10 BCL11A BCL7B BCL9 BOD1 BRAF BST1 CADM2 CADM3 CARD11 CASP2 CASP8 CCAR2 CD2 CD48 CDC14A CDC20 CDC23 CDC25A CDC25C CDC40 CDC42 CDC5L CDC7 CDC73 CDCA7 CDCA7L CDCA8 CGREF1 CHL1 CIDEC CILK1 CIP2A CLNK CPA3 CRB1 CTAGE4 CTNNB1 CWH43 CYREN DCANP1 DEFA5 DEFA6 DELE1 EBF1 ECSCR ECT2 EGFR EIF4G1 ELMO1 ESM1 EVA1A FAM107A FCRLA FDCSP FH FOXN2 GCM1 GCM2 GDNF GMCL1 GMCL2 HAVCR2 HCLS1 HECA HESX1 HK3 HMCES ICA1 IGF2R IL12A IL12B INTU IRF1 ITK KIT LAMP3 LAT2 LECT2 LHCGR LZTS1 MAD1L1 MAK MALL MCF2L2 MCL1 MEMO1 MET MNDA MSH3 MST1R MUC1 MUC13 MUC20 MUC21 MYB MYCT1 MZB1 NEDD9 NKAIN2 NOS3 NRAS NRCAM OGG1 PARD3B PBRM1 PBX1 PBX2 PDCD1 PDCD10 PDCD2 PDCD6 PDCD6IP PIK3CA PRCC PTCH2 PTCRA PTPRN RAP1GDS1 RASA1 RHEX RIPOR2 RSPO1 SDF4 SDK1 SLC49A4 SMO SPDYA SPDYE1 SPDYE2 SPDYE3 TAGAP TAL1 TCF7 TCTA TIAM2 TIGIT TIMD4 TLX2 TLX3 TNFRSF10B TOP2B TRAT1 TREM1 TREM2 TREML1 TREML2 TREML4 TRNT1 URGCP VANGL2 VCAM1 VHL VTCN1 WDPCP ZYG11A ZYG11B
Column: Table2.XLSX-Sheet-Unnamed_5

Genes (251): ABCB1 ABL1 ADA AKT1 ALB ALK APC AR ARID1A ATM AURKA B2M BARD1 BAX BCL10 BCL2 BCL2L1 BCL6 BIRC5 BRAF BRCA1 BRCA2 BRIP1 CA9 CARD11 CASP3 CASP8 CASP9 CAV1 CCL2 CCNB1 CCND1 CCR6 CD274 CD34 CD4 CD40 CD44 CD8A CDC73 CDH1 CDK2 CDK4 CDK6 CDKN1A CDKN1B CDKN2A CDKN2B CDKN3 CEACAM5 CHEK2 CREBBP CRNN CSF2 CTLA4 CTNNA1 CTNNB1 CTTN CXCL12 CXCL8 CXCR4 CYP1A1 DCC DDR2 DHFR DICER1 DLEC1 EGF EGFR ENG ENO2 EP300 EPCAM ERBB2 ERBB3 ERCC2 ERCC6 ESR1 ESR2 EZH2 FANCC FAS FASLG FBXW7 FGF2 FGFR1 FGFR2 FGFR3 FH FHIT FLCN FLT4 FOXP3 GSTM1 GSTP1 HBB HGF HIF1A HLA-B HLA-DRB1 HNF1A HNF1B HRAS HSP90AA1 ICAM1 IFNA1 IFNG IGF1 IGF1R IGF2 IL10 IL1B IL2 IL2RA IL4 IL6 IL7 IL7R ING1 ING3 INS IRF1 ITGB1 JAK2 JAK3 JUN KDR KEAP1 KIT KITLG KRAS KRT13 KRT14 KRT18 KRT19 KRT20 KRT5 KRT7 KRT8 LAMC2 LRRC56 MAP2K1 MAPK1 MAPK8 MCL1 MDM2 MEN1 MET MGMT MITF MKI67 MLH1 MMP1 MMP14 MMP2 MMP9 MSH2 MSH6 MTOR MUC1 MUC4 MUTYH MYC NBN NCAM1 NF1 NFE2L2 NFKB1 NFKBIA NKX2-1 NOTCH1 NPM1 NRAS NTRK1 NUTM1 OGG1 PALB2 PARP1 PCNA PDCD1 PDGFRA PDPN PECAM1 PGR PIK3CA PIK3CG PIK3R1 PMS2 PPARG PRKD1 PRKN PTCH1 PTCH2 PTEN PTGS2 PTK2 PTPN11 PTPRC RAC1 RAF1 RAG1 RAG2 RASA1 RB1 RELA RET RHOA RNF139 RNF6 ROS1 RSPO1 SDHB SETD2 SLC2A1 SMAD4 SMARCA4 SMARCB1 SMO SOX2 SPP1 SRC STAT1 STAT3 STK11 SUFU SYP TERT TFE3 TGFA TGFB1 TGFBR1 TGFBR2 TLR2 TNF TNFRSF10B TP53 TP63 TP73 TSC1 TSC2 TYMS VCAM1 VEGFA VEGFC VHL VIM WT1 WWOX XIAP XRCC1 ZAP70
Column: Table1.XLSX-Sheet1-Gene_Symbol

Paper: PMC10800448
